Gene lists read by software from the paper's tables and supplementary files (Rummagene). Names were converted to human gene symbols, whatever the organism studied; row order is not kept.

Genes (5): TXNRD1 DHRS7 LGALS4 IER3 MRPS12
Column: 1471-2164-12-193-S6.XLS-Sheet1-Unnamed_2
Caption: using HomoloGene (build 35) defined orthologs (Figure 3A). Human and mouse cDNA microarrays shared 454**6**  Additional File 6Common differentially regulated orthologs elicited by TCDD in human HepG2 and rat H4IIE cells identified from the cDNA microarray time course studies. A table containing the expression ratios for significantly differentially regulated orthologs (|fold change| > 1.4 and P1(t) > 0.999)  Click here for file

Genes (59): MAPKAPK5 MRPS12 SLC20A1 DUSP6 FGFR1OP2 LGALS3 PDK2 HLA-DMB GNL2 TSPO NCOR2 PACSIN2 NECTIN3 KIFC3 MKI67 SAXO4 RPIA DYNC1LI1 CCDC59 DLD IDE NDUFV2 RAB22A FAH FHL1 OXSM RPP21 MYL12B YWHAB LTBP4 CHD2 SLC25A3 GLCCI1 PCBP3 PPP3CC ZSWIM8 RIF1 MRPS35 LRP1 SERTAD2 NBL1 IRF5 ARHGEF12 EDEM1 STRADA ZDHHC4 UBE2J1 SLC20A2 SLC35B4 OXCT1 MCM2 TIMP2 NME1 FKBP8 MAOA TXNRD1 CTNNA1 CYB5A CCT4
Column: 1471-2164-12-193-S7.XLS-Sheet1-Unnamed_3
Caption: and 2 human, mouse and rat orthologs, respectively, were considered primary responses (Additional files **7**)  Additional File 7Putative human primary response genes and the number of DREs in their promoters. A table listing the putative primary response genes identified from the cycloheximide studies and the number of 5'-GCGTG-3' DRE cores in the region 10 kb upstream and 1 kb downstream of a TSS  Click here for file

Genes (45): RIF1 PAICS IER3 MAOA SNRPB2 ARFRP1 MGST1 KRCC1 PRDX6 TXNDC11 GABARAP DGKG XRCC6 PPP3CC LIX1 TNIP1 CDK18 RTCB FHL1 USP54 ARPC5 YWHAB DUSP8 LZTS2 SSU72 LGALS1 NUMA1 KIFC3 HLA-DQA1 USP4 ARMC5 BCS1L CSRP1 ZNF692 NME1 TNNT3 ANXA7 BAK1 MCM3AP ATP2A2 FXYD2 CLCN3 PCBP3 STK36 RDX
Column: 1471-2164-12-193-S10.XLS-Sheet1-Unnamed_3
Caption: respectively, were considered primary responses (Additional files 7, 8, 9). Furthermore, 45, 12 and **10**  Additional File 10Putative human secondary response genes and the number of DREs in their promoters. A table listing the putative secondary response genes identified from the cycloheximide studies and the number of 5'-GCGTG-3' DRE cores in the region 10 kb upstream and 1 kb downstream of a TSS  Click here for file

Genes (39): UBE2C DCTPP1 UHRF1 MYBL2 KIF23 OXCT1 CACNG4 ID3 STMN1 NR3C1 FOSL1 SOCS3 CCN1 TK1 DBF4 TAF12 DEPP1 KIAA0586 IGFBP4 GLA DENND2B SLC12A7 PGRMC1 SLC20A1 NCAPH JUND CSNK1A1 JUN MTHFD2 POLD3 SMTN NPEPPS PTGES MCM2 MCM3AP IER3 ARPC5 GK ESPL1
Column: 1471-2164-12-193-S4.XLS-Sheet1-Unnamed_2
Caption: using HomoloGene (build 35) defined orthologs (Figure 3A). Human and mouse cDNA microarrays shared **4**  Additional File 4Common differentially regulated orthologs elicited by TCDD in human HepG2 and mouse Hepa1c1c7 cells identified from the cDNA microarray time course studies. A table containing the expression ratios for significantly differentially regulated orthologs (|fold change| > 1.4 and P1(t) > 0.999)  Click here for file

Genes (86): SH3RF1 CCND1 BAMBI MT1E TIPARP NQO1 ALDH3A1 RECQL4 ITPR1 FIRRM TYMS ID2 POLD1 BMP4 RRM1 CCNB1 TNFAIP2 TSPAN8 NCAPH UBE2C KIF22 FOXM1 UGT1A6 POC1A CDCA8 ARHGEF26 ASF1B CDC45 F11 PXDC1 CCNF CENPA CDCA7 SPAG5 ATF3 NEMP1 DDC BMF CYB5A CHAF1A TRAIP SYBU GSTA5 SP5 GSTA3 CDCA3 CYP1A1 LMCD1 LIG1 IRS1 SERPINE1 CX3CL1 MYBL2 MCM7 ABLIM3 CDC6 SLC16A6 AJUBA ID3 TLE1 MAF P2RY2 CENPM SLC7A5 CKS1B PPP1R3C CCL20 UBE2T GK MYOF STBD1 FZD1 SPC24 CCNB2 DLK2 CENPP INCENP WNT6 TBX3 AUNIP IER5L CDKN2C PLK1 TNS3 SMAD2 KIF2C
Column: 1471-2164-12-193-S16.XLS-Sheet1-Unnamed_2
Caption: HepG2 and Hepa1c1c7 cells shared the greatest number of TCDD responsive orthologs (Additional files **16**)  Additional File 16Common differentially regulated orthologs elicited by TCDD in human HepG2 and mouse Hepa1c1c7 cells identified from the whole-genome Agilent microarrays at 24 hrs. A table containing the expression ratios for significantly differentially regulated orthologs (|fold change| > 1.4 and P1(t) > 0.999)  Click here for file

Genes (9): NQO1 UGT1A6 ID3 POC1A MT1E CYP1A1 GSTA5 TIPARP CCND1
Column: 1471-2164-12-193.nxml--Gene_Symbol
Caption: Ortholog coverage between all three species increased from 2252 on the cDNA microarrays to 12,**3**  List of common genes identified as differentially expressed by TCDD treatment from whole genome Agilent microarray analysisNQO1CCND1ID3TIPARPPOC1ACYP1A1GSTA5UGT1A6MT1E

Genes (21): TSKU UGDH UGT2B7 POC1A GSTP1 ID3 NR0B2 UGT1A6 CCNB1 NQO1 CDX2 ME1 SPC24 CYP1A2 TIPARP CYP1A1 KIFC1 CCND1 TXNRD1 GSTA5 SCN4B
Column: 1471-2164-12-193-S18.XLS-Sheet1-Unnamed_2
Caption: Hepa1c1c7 cells shared the greatest number of TCDD responsive orthologs (Additional files 16, 17, **18**)  Additional File 18Common differentially regulated orthologs elicited by TCDD in human HepG2 and rat H4IIE cells identified from the whole-genome Agilent microarrays at 24 hrs. A table containing the expression ratios for significantly differentially regulated orthologs (|fold change| > 1.4 and P1(t) > 0.999)  Click here for file

Paper: PMC3089798
